Paper: PMC4383576
Source: Rummagene, which extracts columns of genes from supplementary tables. Genes are given as human symbols even where the study used another organism, and not in the table's order.

Column: ehp.1408626.s001.508.pdf-0-Gene
Caption: Click here for additional data file
Genes (23): ALAS1, ATP5F1C, CALD1, CALU, CEP19, CTNNB1, EIF5A, GAPDH, GATA3, GCNT4, GRPEL2, GSK3B, LRRFIP1, MAP3K8, NAMPT, NRG1, PARVA, PEX13, PHF8, PPARA, SLAIN2, TUT7, ZFAND5

Column: ehp.1408626.s001.508.pdf-5-Gene
Caption: Click here for additional data file
Genes (24): AFF4, ATXN1L, CALD1, CD44, COL12A1, CSKMT, DDX52, DDX59, DNMBP, DTWD1, EGR1, EID3, EIF3C, EML4, EMP1, FBXL5, FOS, GMEB1, LMCD1, LMO7, LPCAT1, LRRFIP1, MACF1, MED18

Column: ehp.1408626.s001.508.pdf-6-Gene
Caption: Click here for additional data file
Genes (18): MLX, NAMPT, NASP, NAV1, PARVA, PPP1R3B, PTGER4, RBM6, RFFL, SAP30, SEC24D, SPSB1, TCF12, TENT2, UBC, ZBTB34, ZFAND5, ZFP28
